Paper: PMC10828421
Gene lists read by software from the paper's tables and supplementary files (Rummagene). Names were converted to human gene symbols, whatever the organism studied; row order is not kept.

Column: 42003_2024_5822_MOESM4_ESM.xlsx-S7-Supplementary_Data_7_The_33_top_genes_and_their_differentially_expressed_p-value_in_the_50_tissues_-log10_pvalue_were_listed_in_the_cells
Genes (26): FRY ZSWIM6 SLC13A3 PRDM10 RGPD3 LANCL1 DPP6 TENM2 BARD1 ESD COX7A2L MBP MDGA2 WDPCP COMMD1 FER1L6 CPS1 OCSTAMP ARHGAP10 LMF1 MSX2 MEIS1 CAMK2A UST RND1 NBEA
